Paper: PMC7881394
Gene lists read by software from the paper's tables and supplementary files (Rummagene). Names were converted to human gene symbols, whatever the organism studied; row order is not kept.

Column: GHFBB-13-S89.nxml--Name
Caption: network contained 347 nodes 14 of which were identified as hub-bottleneck (Figure 1 and **Table 1**)  Enriched hub-bottlenecks in AD and diabetes. Similar hub-bottlenecks are shown by asteriskCASP3*BDNFGAPDHAPPIGF1*INSCAT*LEP*TNF*IL-6*APOEVEGFA*TLR4CLUTP53PPARGNOS3MAPK1MAPK3
Genes (12): GAPDH, CLU, NOS3, PPARG, TLR4, BDNF, MAPK3, INS, APP, APOE, MAPK1, TP53
